Paper: PMC11957706
Gene lists read by software from the paper's tables and supplementary files (Rummagene). Names were converted to human gene symbols, whatever the organism studied; row order is not kept.

Column: jci-135-178550-s011.xlsx-Sheet_1-Table_S1_RNA-seq_analysis_of_GBM_cells_following_TRAF3_overexpression
Genes (1530): A2M, AARSD1, ABAT, ABCA10, ABCA13, ABCA2, ABCA3, ABCA4, ABCA5, ABCA7, ABCB1, ABCB4, ABCB5, ABCC2, ACADL, ACADSB, ACADVL, ACBD7, ACE, ACKR3, ACOD1, ACP5, ACSF3, ACSL6, ACSM5, ACSS2, ADAM19, ADAM8, ADAMDEC1, ADAMTS14, ADAMTS17, ADAMTS18, ADAMTS3, ADAMTS4, ADAMTS9, ADAMTSL1, ADCY10, ADCY6, ADCY7, ADCYAP1R1, ADGRD1, ADGRE1, ADGRF1, ADGRG1, ADGRG2, ADGRL2, ADHFE1, ADI1, ADORA1, ADPRHL1, ADRA2A, ADRB2, AFAP1L1, AGAP2, AGMAT, AGMO, AHCYL1, AHNAK, AIF1L, AK5, AK8, AKAP6, AKNA, AKR1B10, AKR1B15, AKR1C1, ALCAM, ALDH3B1, ALDH4A1, ALDOC, ALOX12, ALOX5AP, ALPK2, ALPL, AMIGO2, AMTN, ANG, ANKDD1A, ANKFN1, ANKRD1, ANKRD22, ANKRD50, ANLN, ANO8, ANTXR2, ANXA10, ANXA8, ANXA9, AP3B2, AP5B1, APBB2, APCDD1L, APLN, APOBEC3G, APOC1, APOE, APOH, APOL3, AQP6, AR, ARFGAP2, ARFRP1, ARG2, ARHGAP15, ARHGAP24, ARHGAP30, ARHGAP45, ARHGDIB, ARHGEF25, ARHGEF5, ARID3A, ARL14EPL, ARMCX2, ARMCX5, ARMCX5-GPRASP2, ARMH4, ARSJ, ARSL, ARTN, ARVCF, ASB5, ASB9, ASPM, ASRGL1, ATG2A, ATOH8, ATP10D, ATP1A3, ATP8A1, ATP8A2, ATP8B1, AUNIP, AXDND1, AZGP1, B3GALT1, B3GALT5, BAG2, BAIAP2L1, BBS12, BBS7, BCAM, BCAN, BDH1, BDNF, BEAN1, BEST1, BEX1, BFSP1, BGN, BHLHE40, BICDL1, BIRC3, BIRC5, BLOC1S2, BMF, BMP5, BMP6, BMP7, BMPR1B, BRINP1, BRSK2, BST1, BST2, BTC, BTG2, BTN3A3, BUB1, BUB1B, C10orf143, C11orf87, C11orf96, C1QL1, C1QTNF1, C20orf204, C2CD4C, C2orf92, C5AR1, C5AR2, C5orf63, C8orf88, CA14, CA2, CABP1, CACNA1E, CACNA2D4, CACNB4, CACNG7, CADM1, CADPS2, CALCB, CALCR, CALCRL, CAMK1D, CARD16, CASP1, CASP5, CASQ1, CATSPERT, CAV2, CBS, CBX2, CCDC125, CCDC152, CCDC154, CCDC178, CCDC184, CCDC188, CCDC190, CCDC198, CCDC69, CCDC81, CCDC88B, CCKBR, CCL18, CCL2, CCL26, CCL3, CCL3L1, CCL4, CCL5, CCL7, CCN3, CCN6, CCNA1, CCNA2, CCNB1, CCNB2, CCNB3, CCND2, CCNG2, CCR7, CD24, CD300C, CD33, CDC20, CDC42EP2, CDCA3, CDCA8, CDCP1, CDH12, CDH18, CDH23, CDH3, CDH4, CDK15, CDKL2, CDKN3, CDO1, CDR2, CEACAM1, CEACAM19, CEBPD, CENPA, CENPE, CENPK, CEP131, CEP15, CERKL, CERT1, CES1, CES3, CES4A, CFAP107, CFAP126, CFAP276, CFAP47, CFAP65, CFAP91, CGNL1, CHGB, CHI3L2, CHRM3, CHRNA7, CHRNB1, CHRNB2, CHST1, CHSY3, CIB2, CKAP2L, CKMT1B, CLDN1, CLEC11A, CLEC19A, CLEC2B, CLEC2D, CLEC7A, CLGN, CLIC2, CLIC6, CLIP3, CLMN, CLSTN2, CLU, CLVS2, CLXN, CMKLR2, CNDP1, CNKSR3, CNN3, CNNM4, COBLL1, COL10A1, COL12A1, COL13A1, COL14A1, COL15A1, COL1A2, COL21A1, COL4A1, COL4A3, COL4A4, COL7A1, COL8A1, COL9A2, COMTD1, CORO1A, CORO2A, CPE, CPM, CPNE4, CRABP2, CRACR2B, CREG2, CRIP2, CRISPLD1, CRMP1, CRYGS, CSAG1, CSGALNACT1, CSMD3, CSTA, CTHRC1, CTIF, CTNNA2, CTNNA3, CTNND1, CTNND2, CTSH, CTSK, CTSW, CTXN1, CUTC, CXCL1, CXCL12, CXCL5, CXCL8, CXXC4, CXorf58, CYB561D1, CYB561D2, CYB5R1, CYP1B1, CYP26B1, CYP27A1, CYP2C9, CYP2J2, CYP2S1, CYP2U1, CYP4F11, CYRIA, CYS1, DAAM2, DACH1, DACT1, DACT3, DAPK1, DAPK2, DAPP1, DAW1, DBH, DBP, DCC, DCDC2, DCHS2, DCN, DCSTAMP, DCXR, DDB1, DDIT3, DDIT4L, DDTL, DDX60, DDX60L, DEPDC1, DHCR24, DHRS3, DIAPH3, DIO2, DIRAS1, DIRAS2, DIRAS3, DISP2, DKK3, DLGAP1, DLGAP5, DLX3, DLX4, DMD, DMKN, DNAAF5, DNAH10, DNAH11, DNAH12, DNAH5, DNAI7, DNAJC12, DNALI1, DNM3, DNMT3B, DNPH1, DOC2A, DOK2, DOK6, DPP7, DPYSL4, DQX1, DRC1, DRGX, DSEL, DYDC2, DYNC1I1, DYNLT4, DYSF, E2F7, EAF2, EBF2, EBF3, ECHDC2, ECT2L, EDNRA, EDNRB, EFEMP1, EFR3B, EGF, EGR1, EGR3, EHHADH, EID3, ELOVL3, ELOVL4, EMILIN1, EMILIN2, EML3, EML5, ENHO, ENPP2, ENTPD3, EOMES, EPB41L1, EPG5, EPHA5, EPHA7, EPHB1, EPHB4, EPHX4, EPS8L1, EPS8L2, EPSTI1, ERBB4, ERG, ERICH2, ERRFI1, ESM1, ESRP1, ESRRA, ESRRG, ETV1, EVC, EVC2, EXO5, EXPH5, EXTL1, EYA1, EZR, FABP4, FABP5, FABP7, FADS1, FADS2, FAHD2B, FAM110B, FAM117A, FAM133A, FAM13C, FAM149A, FAM167B, FAM171A2, FAM20C, FAM216B, FAM222A, FAM43A, FAM78B, FAM89A, FAR2, FASN, FAT2, FAXC, FAXDC2, FBLIM1, FBLN5, FBLN7, FBN2, FBXO2, FBXO39, FBXO40, FBXO43, FBXO6, FCER1G, FCGR1A, FCHO1, FDCSP, FDXR, FEZ1, FEZF1, FGD3, FGF1, FGF7, FHL1, FIBIN, FKBP7, FLG, FLRT3, FLT3LG, FNDC7, FOLR3, FOS, FOXF1, FOXL2NB, FOXM1, FRAS1, FRMD1, FRMD8, FRMPD2, FSCN1, FSIP1, FSTL3, FTCD, FTH1, FUCA1, FZD6, FZD7, G0S2, G3BP2, GAA, GAB3, GABRA3, GABRR2, GADD45G, GALC, GALNT12, GALNT15, GALNT16, GALNT6, GAMT, GAP43, GAS2, GBP1, GBP2, GBP4, GBP5, GCAT, GCGR, GCHFR, GCNA, GCNT2, GDF15, GDF5, GIPR, GJB2, GJB5, GJD3, GLB1L2, GLI1, GLIPR1, GLRA3, GLRB, GMPR, GNAT2, GNAZ, GOLGA7B, GOLGA8A, GPC5, GPD2, GPM6A, GPR137C, GPR160, GPR37, GPRASP1, GPRC5B, GPRC5C, GPSM3, GPX4, GRAMD1C, GRAMD2B, GRAMD4, GREM1, GREM2, GRIA3, GRID2, GRIK2, GRIN2C, GRM1, GSTM5, GUCY1A1, GUCY2C, H2AC11, H2AC6, H2AJ, H2BC11, H2BC18, H2BC21, H2BC4, H2BC5, H2BC6, H2BC8, H4C5, H4C8, HAND2, HAS1, HAS2, HAVCR2, HCAR2, HCLS1, HDHD3, HEATR4, HHIPL2, HJURP, HLA-DQB1, HLA-DRA, HLA-DRB5, HMGA1, HMGB2, HMGN3, HMOX1, HMX2, HNF4G, HNRNPUL2, HOGA1, HOPX, HOXA11, HOXA2, HOXA3, HOXC10, HOXC8, HPCA, HPSE, HRK, HRNR, HS3ST1, HS3ST2, HS3ST5, HSBP1L1, HSD11B1, HSD17B11, HSPA2, HSPA5, HSPA6, HSPB7, HSPB8, HSPG2, HTR2A, HUS1, ICAM1, ICOSLG, ID2, ID4, IFI44L, IFITM10, IFNLR1, IFT38, IGFBP3, IGFBP4, IGFBP5, IGFBP7, IGFN1, IGSF10, IGSF3, IL13RA2, IL15, IL15RA, IL17RD, IL17RE, IL20RB, IL27RA, IL2RB, IL31RA, IL33, IL33R, IL34, IL36RN, IL38, IL6, ILDR2, IMPA2, IMPDH1, INHA, INHBA, INHBE, INKA2, INSIG1, INSYN2B, INTS12, IRF2BPL, IRF5, IRF7, IRX3, ISL1, ITGA4, ITGA6, ITGAD, ITGAL, ITGAM, ITGAX, ITIH1, ITPKB, ITPRIPL1, IVL, JAG1, JAKMIP3, JAM2, JMJD7-PLA2G4B, KAZN, KBTBD7, KCNA1, KCNC4, KCND2, KCNJ3, KCNK6, KCNK9, KCNMB3, KCNMB4, KCNN2, KCNN3, KCNS1, KCNT2, KCTD4, KCTD7, KDR, KERA, KHK, KIAA0040, KIAA0930, KIAA1614, KIF14, KIF17, KIF18A, KIF18B, KIF20A, KIF21A, KIF2C, KIF3C, KIFC1, KLF3, KLF5, KLF9, KLHDC7B, KLHL23, KLHL38, KLHL4, KLK14, KLLN, KLRC2, KRABD1, KRT16, KRT222, KRT80, KRTAP2-3, L3MBTL4, LAMA3, LAMA4, LAMA5, LASP1NB, LAYN, LBH, LBP, LCN1, LCN2, LCP1, LDB2, LEPR, LFNG, LHFPL4, LHPP, LHX8, LIF, LIMCH1, LIMK2, LIN28B, LINC02798, LINGO2, LIPC, LLGL1, LMCD1, LMF1, LMNTD1, LMNTD2, LMO2, LMOD1, LNP1, LOX, LOXL4, LPAR1, LPIN1, LPO, LPXN, LRATD1, LRMDA, LRRC17, LRRC19, LRRC2, LRRC32, LRRC4, LRRC73, LRRC8C, LRRK1, LRRN4CL, LSAMP, LSS, LTBR, LUZP2, LYPD6, LYRM9, MAB21L3, MACROD1, MAD1L1, MAD2L1, MAEL, MAF, MAFB, MAGEA1, MAGEC1, MAGEC2, MAGED4, MAGEE1, MAMDC2, MAML3, MAP4K2, MAP7, MAPK10, MAPK8IP1, MAPK8IP2, MARCHF4, MARCKS, MARK1, MATN3, MBLAC1, MCAM, MCUB, MDGA2, ME3, MED16, MEF2C, MEGF10, MEGF6, MEIS1, MELK, MEST, MFAP2, MFSD11, MGP, MGST2, MILR1, MIMS2, MKX, MLXIPL, MMP10, MMP21, MMP24, MMP28, MMP3, MND1, MNMIP1, MOCOS, MOV10L1, MOXD1, MPP7, MRNIP, MSRB2, MT1F, MT1M, MT1X, MTMR1, MTMR3, MTTP, MUC12, MUC13, MVB12B, MVD, MXRA8, MYADM, MYCBPAP, MYCL, MYL9, MYLIP, MYLK4, MYO15B, MYO5B, MYOM1, MYOM3, MYOZ2, MYZAP, N4BP2L1, NAALADL2, NACAD, NANOS1, NAP1L2, NAP1L3, NATD1, NAV3, NBPF3, NCALD, NCAM1, NCAPD2, NCAPG, NCOR2, NDC80, NDN, NDNF, NDRG2, NDST3, NECAB1, NEIL3, NEK2, NES, NEURL1, NEURL1B, NEUROD1, NEUROG2, NFATC4, NFE2, NFE2L3, NFKB2, NGF, NHSL2, NICOL1, NID2, NIPAL1, NIPAL2, NIPAL4, NKAIN2, NKAIN3, NKX3-2, NLRP1, NLRP12, NMB, NMRAL1, NOD2, NOTCH2NLB, NOTCH3, NOVA2, NOX4, NOXA1, NPAS3, NPAS4, NPDC1, NPY1R, NR3C2, NR4A1, NR5A2, NREP, NRIP3, NRXN2, NRXN3, NSD2, NT5E, NT5M, NTN3, NTN4, NTRK3, NUDT14, NUDT8, NUDT9, NUF2, NXF3, NXN, OBSL1, OCA2, ODAD2, OLAH, OLFML3, ONECUT1, OSBP2, OSBPL10, OSBPL9, OSCAR, OSGIN1, OSR1, OSTC, OSTN, OTOGL, P2RX3, P2RX6, P2RY1, P2RY6, P2RY8, PADI3, PADI4, PAK3, PAPPA, PAPSS2, PARM1, PARP16, PAXX, PCDH1, PCDH10, PCDH12, PCDH15, PCDH18, PCDH7, PCDHA10, PCDHB4, PCDHB6, PCDHGA10, PCDHGA3, PCDHGA6, PCDHGB1, PCDHGB2, PCOLCE, PCSK1, PCSK2, PCSK5, PCSK9, PCYT2, PDE1A, PDE3A, PDE4A, PDE6G, PDGFC, PDGFRA, PDIA5, PDLIM3, PDZD7, PDZRN3, PEX5L, PGAP3, PGGHG, PHEX, PHF19, PHF21B, PHF7, PHLDB2, PHOSPHO1, PHYKPL, PI3, PIGW, PIK3C2B, PIP5KL1, PITHD1, PITPNM3, PITX2, PKD1L2, PLAAT3, PLAAT4, PLAC1, PLAU, PLCD4, PLCH1, PLD2, PLEK2, PLEKHA6, PLEKHB1, PLEKHN1, PLGLB2, PLIN2, PLK1, PLK3, PLK4, PLPP2, PLXDC1, PLXNA4, PLXND1, PNPLA3, PNPO, PODNL1, POU2F2, POU6F1, PPARG, PPCS, PPFIA2, PPFIA4, PPFIBP2, PPIL6, PPL, PPM1H, PPM1J, PPP1R1C, PPP1R3G, PPP1R9A, PPP2R5B, PPP3CA, PRADC1, PRC1, PRDM12, PRDM8, PRDX2, PRDX5, PRKCZ, PRKX, PRLR, PROM1, PROSER2, PRPF19, PRR11, PRR29, PRR5L, PRR9, PRRT1, PRSS12, PRSS22, PRSS3, PRSS35, PSG1, PSG4, PSTPIP2, PTBP2, PTCHD1, PTER, PTGER3, PTGS2, PTK7, PTN, PTPN18, PTPRB, PTPRO, PTPRS, PTPRU, PTPRZ1, PUDP, PYCARD, QPRT, RAB37, RAB38, RAB42, RAB43, RAB4B, RAB6B, RAC3, RALYL, RAP1GAP2, RAPSN, RARRES1, RARRES2, RASD1, RASD2, RASGRP3, RASL11A, RASSF4, RASSF6, RASSF9, RAVER2, RBKS, RBM24, RBM38, RCAN2, RCC1, REEP1, REG3G, RETSAT, RGL3, RGS16, RGS4, RGS7, RGS9, RHOU, RIMBP3, RIMS2, RIMS3, RIOX1, RIPPLY2, RNASEH2C, RNF112, RNF122, RNF130, RNF149, RNF150, RNF152, RNF175, RNF43, RNFT1, ROBO4, ROM1, ROR1, RP1, RPH3AL, RPL22L1, RPS6KA1, RPS6KA4, RPS6KL1, RPTN, RSAD2, RTL5, RTL9, RTN4R, RTTN, RUNDC3A, RUNDC3B, RUNX1T1, RYR2, RYR3, S100A1, S1PR1, S1PR3, S1PR5, SAC3D1, SALL4, SAMD13, SAMD5, SARDH, SBSN, SCAMP4, SCD, SCD5, SCG3, SCN2A, SCN9A, SCUBE3, SDC3, SDCBP2, SDHAF3, SDHAF4, SECTM1, SELENOW, SEMA3A, SEMA3D, SEMA6B, SEPTIN4, SEPTIN6, SERINC2, SERP2, SERPINB2, SERPINB4, SERTAD4, SESN3, SETD9, SFRP2, SFXN2, SGCD, SGO1, SGSH, SH2D2A, SH2D6, SH3BGR, SH3BP1, SHBG, SHC2, SHROOM2, SHROOM3, SIK1, SIMC1, SIX1, SKA3, SLAIN1, SLC16A10, SLC16A3, SLC16A4, SLC16A6, SLC16A9, SLC22A17, SLC22A25, SLC22A4, SLC25A1, SLC25A23, SLC26A4, SLC27A5, SLC28A3, SLC2A12, SLC2A5, SLC2A6, SLC2A9, SLC30A1, SLC30A3, SLC35D2, SLC35F1, SLC37A4, SLC38A4, SLC46A1, SLC46A3, SLC47A1, SLC48A1, SLC4A10, SLC52A1, SLC6A16, SLC6A4, SLC7A8, SLC8A1, SLC8A2, SLC9A9, SLITRK3, SMAGP, SMIM10L2B, SMIM17, SNAI3, SNTA1, SOCS1, SOD2, SOD3, SORBS2, SORT1, SOX4, SP140, SP5, SP6, SPATA20, SPINK1, SPMIP4, SPOCD1, SPOCK3, SPRY1, SPTB, SPX, SRD5A2, SRGN, SRRM3, SSC4D, SSMEM1, ST18, ST3GAL5, ST8SIA4, ST8SIA5, STAP2, STAT1, STAT5A, STING1, STK32A, STK33, STK38L, STMN1, STON1, STON2, STS, STUM, SULT1A1, SULT1C2, SUN3, SYCE1L, SYN2, SYNDIG1, SYNJ1, SYNPO2, SYP, SYT1, SYT13, TACC3, TAF6L, TAGLN3, TAMALIN, TBC1D2, TBX3, TCAF2, TCAP, TCEA3, TCERG1L, TCF24, TCN2, TEAD3, TEC, TEK, TES, TET2, TGFB1I1, TGFBI, TGIF1, THBD, THRB, THSD1, THSD4, THSD7A, TIGD7, TIGIT, TIMP4, TLE6, TLR2, TLR3, TLR4, TLX2, TM4SF1, TMCC2, TMEM119, TMEM132A, TMEM132B, TMEM138, TMEM151B, TMEM158, TMEM169, TMEM185B, TMEM198, TMEM200A, TMEM200C, TMEM255A, TMEM273, TMEM71, TMEM80, TMEM86A, TMEM97, TMOD2, TMPRSS9, TNC, TNFAIP2, TNFRSF11A, TNFRSF14, TNFRSF8, TNFSF12, TNRC6C, TNS1, TNS3, TOR4A, TOX, TP53I3, TP63, TPD52L1, TPH1, TPK1, TPX2, TRANK1, TRIB3, TRIM47, TRIM54, TRIM59, TRIM7, TRO, TROAP, TRPC3, TRPC4, TRPC6, TRPM3, TSGA10, TSPAN15, TSPAN33, TSPAN7, TSPOAP1, TTC34, TTK, TUSC3, TWIST2, TXNL1, UBE2C, UBE2K, UGT1A8, UGT8, UHMK1, ULK2, UNC13A, UNC5C, USP43, UTS2B, VAMP1, VASN, VDR, VEGFA, VEGFC, VEPH1, VGF, VGLL2, VILL, VNN1, VNN2, VSIG2, VSNL1, VWCE, VWF, WDR18, WHRN, WNT10B, WT1, WWC1, WWC2, WWOX, XAF1, XIRP1, XKR3, YDJC, ZBBX, ZBTB7C, ZCWPW2, ZFP92, ZKSCAN7, ZMAT1, ZNF10, ZNF134, ZNF14, ZNF181, ZNF211, ZNF223, ZNF260, ZNF268, ZNF273, ZNF283, ZNF287, ZNF30, ZNF300, ZNF302, ZNF350, ZNF354B, ZNF37A, ZNF416, ZNF426, ZNF430, ZNF431, ZNF443, ZNF469, ZNF474, ZNF483, ZNF518B, ZNF525, ZNF530, ZNF559, ZNF559-ZNF177, ZNF572, ZNF608, ZNF618, ZNF658, ZNF671, ZNF704, ZNF71, ZNF714, ZNF717, ZNF721, ZNF74, ZNF75A, ZNF772, ZNF773, ZNF799, ZNF8, ZNF841, ZNF845, ZNF883, ZNF891, ZP1, ZSCAN10, ZSWIM5

Column: jci-135-178550-s011.xlsx-Sheet_1-Unnamed_1
Genes (1534): A2M, AARSD1, ABAT, ABCA10, ABCA13, ABCA2, ABCA3, ABCA4, ABCA5, ABCA7, ABCB1, ABCB4, ABCB5, ABCC2, ACADL, ACADSB, ACADVL, ACBD7, ACE, ACKR3, ACOD1, ACP5, ACSF3, ACSL6, ACSM5, ACSS2, ADAM19, ADAM8, ADAMDEC1, ADAMTS14, ADAMTS17, ADAMTS18, ADAMTS3, ADAMTS4, ADAMTS9, ADAMTSL1, ADCY10, ADCY6, ADCY7, ADCYAP1R1, ADGRD1, ADGRE1, ADGRF1, ADGRG1, ADGRG2, ADGRL2, ADHFE1, ADI1, ADORA1, ADPRHL1, ADRA2A, ADRB2, AFAP1L1, AGAP2, AGMAT, AGMO, AHCYL1, AHNAK, AIF1L, AK5, AK8, AKAP6, AKNA, AKR1B10, AKR1B15, AKR1C1, ALCAM, ALDH3B1, ALDH4A1, ALDOC, ALOX12, ALOX5AP, ALPK2, ALPL, AMIGO2, AMTN, ANG, ANKDD1A, ANKFN1, ANKRD1, ANKRD22, ANKRD50, ANLN, ANO8, ANTXR2, ANXA10, ANXA8, ANXA9, AP3B2, AP5B1, APBB2, APCDD1L, APLN, APOBEC3G, APOC1, APOE, APOH, APOL3, AQP6, AR, ARFGAP2, ARFRP1, ARG2, ARHGAP15, ARHGAP24, ARHGAP30, ARHGAP45, ARHGDIB, ARHGEF25, ARHGEF5, ARID3A, ARL14EPL, ARMCX2, ARMCX5, ARMCX5-GPRASP2, ARMH4, ARSJ, ARSL, ARTN, ARVCF, ASB5, ASB9, ASPM, ASRGL1, ATG2A, ATOH8, ATP10D, ATP1A3, ATP8A1, ATP8A2, ATP8B1, AUNIP, AXDND1, AZGP1, B3GALT1, B3GALT5, BAG2, BAIAP2L1, BBS12, BBS7, BCAM, BCAN, BDH1, BDNF, BEAN1, BEST1, BEX1, BFSP1, BGN, BHLHE40, BICDL1, BIRC3, BIRC5, BLOC1S2, BMF, BMP5, BMP6, BMP7, BMPR1B, BRINP1, BRSK2, BST1, BST2, BTC, BTG2, BTN3A3, BUB1, BUB1B, C10orf143, C11orf87, C11orf96, C1QL1, C1QTNF1, C20orf204, C2CD4C, C2orf92, C5AR1, C5AR2, C5orf63, C8orf88, CA14, CA2, CABP1, CACNA1E, CACNA2D4, CACNB4, CACNG7, CADM1, CADPS2, CALCB, CALCR, CALCRL, CAMK1D, CARD16, CASP1, CASP5, CASQ1, CATSPERT, CAV2, CBS, CBX2, CCDC125, CCDC152, CCDC154, CCDC178, CCDC184, CCDC188, CCDC190, CCDC198, CCDC69, CCDC81, CCDC88B, CCKBR, CCL18, CCL2, CCL26, CCL3, CCL3L3, CCL4, CCL5, CCL7, CCN3, CCN6, CCNA1, CCNA2, CCNB1, CCNB2, CCNB3, CCND2, CCNG2, CCR7, CD24, CD300C, CD33, CDC20, CDC42EP2, CDCA3, CDCA8, CDCP1, CDH12, CDH18, CDH23, CDH3, CDH4, CDK15, CDKL2, CDKN3, CDO1, CDR2, CEACAM1, CEACAM19, CEBPD, CENPA, CENPE, CENPK, CEP131, CEP15, CERKL, CERT1, CES1, CES3, CES4A, CFAP107, CFAP126, CFAP276, CFAP47, CFAP65, CFAP91, CGNL1, CHGB, CHI3L2, CHRM3, CHRNA7, CHRNB1, CHRNB2, CHST1, CHSY3, CIB2, CKAP2L, CKMT1B, CLDN1, CLEC11A, CLEC19A, CLEC2B, CLEC2D, CLEC7A, CLGN, CLIC2, CLIC6, CLIP3, CLMN, CLSTN2, CLU, CLVS2, CLXN, CMKLR2, CNDP1, CNKSR3, CNN3, CNNM4, COBLL1, COL10A1, COL12A1, COL13A1, COL14A1, COL15A1, COL1A2, COL21A1, COL4A1, COL4A3, COL4A4, COL7A1, COL8A1, COL9A2, COMTD1, CORO1A, CORO2A, CPE, CPM, CPNE4, CRABP2, CRACR2B, CREG2, CRIP2, CRISPLD1, CRMP1, CRYGS, CSAG1, CSGALNACT1, CSMD3, CSTA, CTHRC1, CTIF, CTNNA2, CTNNA3, CTNND1, CTNND2, CTSH, CTSK, CTSW, CTXN1, CUTC, CXCL1, CXCL12, CXCL5, CXCL8, CXXC4, CXorf58, CYB561D1, CYB561D2, CYB5R1, CYP1B1, CYP26B1, CYP27A1, CYP2C9, CYP2J2, CYP2S1, CYP2U1, CYP4F11, CYRIA, CYS1, DAAM2, DACH1, DACT1, DACT3, DAPK1, DAPK2, DAPP1, DAW1, DBH, DBP, DCC, DCDC2, DCHS2, DCN, DCSTAMP, DCXR, DDB1, DDIT3, DDIT4L, DDTL, DDX60, DDX60L, DEPDC1, DHCR24, DHRS3, DIAPH3, DIO2, DIRAS1, DIRAS2, DIRAS3, DISP2, DKK3, DLGAP1, DLGAP5, DLX3, DLX4, DMD, DMKN, DNAAF5, DNAH10, DNAH11, DNAH12, DNAH5, DNAI7, DNAJC12, DNALI1, DNM3, DNMT3B, DNPH1, DOC2A, DOK2, DOK6, DPP7, DPYSL4, DQX1, DRC1, DRGX, DSEL, DYDC2, DYNC1I1, DYNLT4, DYSF, E2F7, EAF2, EBF2, EBF3, ECHDC2, ECT2L, EDNRA, EDNRB, EFEMP1, EFR3B, EGF, EGR1, EGR3, EHHADH, EID3, ELOVL3, ELOVL4, EMILIN1, EMILIN2, EML3, EML5, ENHO, ENPP2, ENTPD3, EOMES, EPB41L1, EPG5, EPHA5, EPHA7, EPHB1, EPHB4, EPHX4, EPS8L1, EPS8L2, EPSTI1, ERBB4, ERG, ERICH2, ERRFI1, ESM1, ESRP1, ESRRA, ESRRG, ETV1, EVC, EVC2, EXO5, EXPH5, EXTL1, EYA1, EZR, FABP4, FABP5, FABP7, FADS1, FADS2, FAHD2B, FAM110B, FAM117A, FAM133A, FAM13C, FAM149A, FAM167B, FAM171A2, FAM20C, FAM216B, FAM222A, FAM43A, FAM78B, FAM89A, FAR2, FASN, FAT2, FAXC, FAXDC2, FBLIM1, FBLN5, FBLN7, FBN2, FBXO2, FBXO39, FBXO40, FBXO43, FBXO6, FCER1G, FCGR1A, FCHO1, FDCSP, FDXR, FEZ1, FEZF1, FGD3, FGF1, FGF7, FHL1, FIBIN, FKBP7, FLG, FLRT3, FLT3LG, FNDC7, FOLR3, FOS, FOXF1, FOXL2NB, FOXM1, FRAS1, FRMD1, FRMD8, FRMPD2, FSCN1, FSIP1, FSTL3, FTCD, FTH1, FUCA1, FZD6, FZD7, G0S2, G3BP2, GAA, GAB3, GABRA3, GABRR2, GADD45G, GALC, GALNT12, GALNT15, GALNT16, GALNT6, GAMT, GAP43, GAS2, GBP1, GBP2, GBP4, GBP5, GCAT, GCGR, GCHFR, GCNA, GCNT2, GDF15, GDF5, GIPR, GJB2, GJB5, GJD3, GLB1L2, GLI1, GLIPR1, GLRA3, GLRB, GMPR, GNAT2, GNAZ, GOLGA7B, GOLGA8A, GPC5, GPD2, GPM6A, GPR137C, GPR160, GPR37, GPRASP1, GPRC5B, GPRC5C, GPSM3, GPX4, GRAMD1C, GRAMD2B, GRAMD4, GREM1, GREM2, GRIA3, GRID2, GRIK2, GRIN2C, GRM1, GSTM5, GUCY1A1, GUCY2C, H2AC11, H2AC6, H2AJ, H2BC11, H2BC18, H2BC21, H2BC4, H2BC5, H2BC6, H2BC8, H4C5, H4C8, HAND2, HAS1, HAS2, HAVCR2, HCAR2, HCLS1, HDHD3, HEATR4, HHIPL2, HJURP, HLA-DQB1, HLA-DRA, HLA-DRB5, HMGA1, HMGB2, HMGN3, HMOX1, HMX2, HNF4G, HNRNPUL2, HOGA1, HOPX, HOXA11, HOXA2, HOXA3, HOXC10, HOXC8, HPCA, HPSE, HRK, HRNR, HS3ST1, HS3ST2, HS3ST5, HSBP1L1, HSD11B1, HSD17B11, HSPA2, HSPA5, HSPA6, HSPB7, HSPB8, HSPG2, HTR2A, HUS1, ICAM1, ICOSLG, ID2, ID4, IFI44L, IFITM10, IFNLR1, IFT38, IGFBP3, IGFBP4, IGFBP5, IGFBP7, IGFN1, IGSF10, IGSF3, IL13RA2, IL15, IL15RA, IL17RD, IL17RE, IL20RB, IL27RA, IL2RB, IL31RA, IL33, IL33R, IL34, IL36RN, IL38, IL6, ILDR2, IMPA2, IMPDH1, INHA, INHBA, INHBE, INKA2, INSIG1, INSYN2B, INTS12, IRF2BPL, IRF5, IRF7, IRX3, ISL1, ITGA4, ITGA6, ITGAD, ITGAL, ITGAM, ITGAX, ITIH1, ITPKB, ITPRIPL1, IVL, JAG1, JAKMIP3, JAM2, JMJD7-PLA2G4B, KAZN, KBTBD7, KCNA1, KCNC4, KCND2, KCNJ3, KCNK6, KCNK9, KCNMB3, KCNMB4, KCNN2, KCNN3, KCNS1, KCNT2, KCTD4, KCTD7, KDR, KERA, KHK, KIAA0040, KIAA0930, KIAA1614, KIF14, KIF17, KIF18A, KIF18B, KIF20A, KIF21A, KIF2C, KIF3C, KIFC1, KLF3, KLF5, KLF9, KLHDC7B, KLHL38, KLHL4, KLK14, KLLN, KLRC2, KRABD1, KRT16, KRT222, KRT80, KRTAP2-3, L3MBTL4, LAMA3, LAMA4, LAMA5, LASP1NB, LAYN, LBH, LBP, LCN1, LCN2, LCP1, LDB2, LEPR, LFNG, LHFPL4, LHPP, LHX8, LIF, LIMCH1, LIMK2, LIN28B, LINC02798, LINGO2, LIPC, LLGL1, LMCD1, LMF1, LMNTD1, LMNTD2, LMO2, LMOD1, LNP1, LOC102723996, LOC102724200, LOC102724428, LOC102724560, LOC124902694, LOC124904411, LOC124909439, LOX, LOXL4, LPAR1, LPIN1, LPO, LPXN, LRATD1, LRMDA, LRRC17, LRRC19, LRRC2, LRRC32, LRRC4, LRRC73, LRRC8C, LRRK1, LRRN4CL, LSAMP, LSS, LTBR, LUZP2, LYPD6, LYRM9, MAB21L3, MACROD1, MAD1L1, MAD2L1, MAEL, MAF, MAFB, MAGEA1, MAGEC1, MAGEC2, MAGED4, MAGEE1, MAMDC2, MAML3, MAP4K2, MAP7, MAPK10, MAPK8IP1, MAPK8IP2, MARCHF4, MARCKS, MARK1, MATN3, MBLAC1, MCAM, MCUB, MDGA2, ME3, MED16, MEF2C, MEGF10, MEGF6, MEIS1, MELK, MEST, MFAP2, MFSD11, MGP, MGST2, MILR1, MIMS2, MKX, MLXIPL, MMP10, MMP21, MMP24, MMP28, MMP3, MND1, MNMIP1, MOCOS, MOV10L1, MOXD1, MPP7, MRNIP, MSRB2, MT1F, MT1M, MT1X, MTMR1, MTMR3, MTTP, MUC12, MUC13, MVB12B, MVD, MXRA8, MYADM, MYCBPAP, MYCL, MYL9, MYLIP, MYLK4, MYO15B, MYO5B, MYOM1, MYOM3, MYOZ2, MYZAP, N4BP2L1, NAALADL2, NACAD, NANOS1, NAP1L2, NAP1L3, NATD1, NAV3, NBPF3, NCALD, NCAM1, NCAPD2, NCAPG, NDC80, NDN, NDNF, NDRG2, NDST3, NECAB1, NEIL3, NEK2, NES, NEURL1, NEURL1B, NEUROD1, NEUROG2, NFATC4, NFE2, NFE2L3, NFKB2, NGF, NHSL2, NICOL1, NID2, NIPAL1, NIPAL2, NIPAL4, NKAIN2, NKAIN3, NKX3-2, NLRP1, NLRP12, NMB, NMRAL1, NOD2, NOTCH2NLB, NOTCH3, NOVA2, NOX4, NOXA1, NPAS3, NPAS4, NPDC1, NPY1R, NR3C2, NR4A1, NR5A2, NREP, NRIP3, NRXN2, NRXN3, NSD2, NT5E, NT5M, NTN3, NTN4, NTRK3, NUDT14, NUDT8, NUDT9, NUF2, NXF3, NXN, OBSL1, OCA2, ODAD2, OLAH, OLFML3, ONECUT1, OSBP2, OSBPL10, OSBPL9, OSCAR, OSGIN1, OSR1, OSTC, OSTN, OTOGL, P2RX3, P2RX6, P2RY1, P2RY6, P2RY8, PADI3, PADI4, PAK3, PAPPA, PAPSS2, PARM1, PARP16, PAXX, PCDH1, PCDH10, PCDH12, PCDH15, PCDH18, PCDH7, PCDHA10, PCDHB4, PCDHB6, PCDHGA10, PCDHGA3, PCDHGA6, PCDHGB1, PCDHGB2, PCOLCE, PCSK1, PCSK2, PCSK5, PCSK9, PCYT2, PDE1A, PDE3A, PDE4A, PDE6G, PDGFC, PDGFRA, PDIA5, PDLIM3, PDZD7, PDZRN3, PEX5L, PGAP3, PGGHG, PHEX, PHF19, PHF21B, PHF7, PHLDB2, PHOSPHO1, PHYKPL, PI3, PIGW, PIK3C2B, PIP5KL1, PITHD1, PITPNM3, PITX2, PKD1L2, PLAAT3, PLAAT4, PLAC1, PLAU, PLCD4, PLCH1, PLD2, PLEK2, PLEKHA6, PLEKHB1, PLEKHN1, PLGLB2, PLIN2, PLK1, PLK3, PLK4, PLPP2, PLXDC1, PLXNA4, PLXND1, PNPLA3, PNPO, PODNL1, POU2F2, POU6F1, PPARG, PPCS, PPFIA2, PPFIA4, PPFIBP2, PPIL6, PPL, PPM1H, PPM1J, PPP1R1C, PPP1R3G, PPP1R9A, PPP2R5B, PPP3CA, PRADC1, PRC1, PRDM12, PRDM8, PRDX2, PRDX5, PRKCZ, PRKX, PRLR, PROM1, PROSER2, PRPF19, PRR11, PRR29, PRR5L, PRR9, PRRT1, PRSS12, PRSS22, PRSS3, PRSS35, PSG1, PSG4, PSTPIP2, PTBP2, PTCHD1, PTER, PTGER3, PTGS2, PTK7, PTN, PTPN18, PTPRB, PTPRO, PTPRS, PTPRU, PTPRZ1, PUDP, PYCARD, QPRT, RAB37, RAB38, RAB42, RAB43, RAB4B, RAB6B, RAC3, RALYL, RAP1GAP2, RAPSN, RARRES1, RARRES2, RASD1, RASD2, RASGRP3, RASL11A, RASSF4, RASSF6, RASSF9, RAVER2, RBKS, RBM24, RBM38, RCAN2, RCC1, REEP1, REG3G, RETSAT, RGL3, RGS16, RGS4, RGS7, RGS9, RHOU, RIMBP3, RIMS2, RIMS3, RIOX1, RIPPLY2, RNASEH2C, RNF112, RNF122, RNF130, RNF149, RNF150, RNF152, RNF175, RNF43, RNFT1, ROBO4, ROM1, ROR1, RP1, RPH3AL, RPL22L1, RPS6KA1, RPS6KA4, RPS6KL1, RPTN, RSAD2, RTL5, RTL9, RTN4R, RTTN, RUNDC3A, RUNDC3B, RUNX1T1, RYR2, RYR3, S100A1, S1PR1, S1PR3, S1PR5, SAC3D1, SALL4, SAMD13, SAMD5, SARDH, SBSN, SCAMP4, SCD, SCD5, SCG3, SCN2A, SCN9A, SCUBE3, SDC3, SDCBP2, SDHAF3, SDHAF4, SECTM1, SELENOW, SEMA3A, SEMA3D, SEMA6B, SEPTIN4, SEPTIN6, SERINC2, SERP2, SERPINB2, SERPINB4, SERTAD4, SESN3, SETD9, SFRP2, SFXN2, SGCD, SGO1, SGSH, SH2D2A, SH2D6, SH3BGR, SH3BP1, SHBG, SHC2, SHROOM2, SHROOM3, SIK1, SIMC1, SIX1, SKA3, SLAIN1, SLC16A10, SLC16A3, SLC16A4, SLC16A6, SLC16A9, SLC22A17, SLC22A25, SLC22A4, SLC25A1, SLC25A23, SLC26A4, SLC27A5, SLC28A3, SLC2A12, SLC2A5, SLC2A6, SLC2A9, SLC30A1, SLC30A3, SLC35D2, SLC35F1, SLC37A4, SLC38A4, SLC46A1, SLC46A3, SLC47A1, SLC48A1, SLC4A10, SLC52A1, SLC6A16, SLC6A4, SLC7A8, SLC8A1, SLC8A2, SLC9A9, SLITRK3, SMAGP, SMIM10L2B, SMIM17, SNAI3, SNTA1, SOCS1, SOD3, SORBS2, SORT1, SOX4, SP140, SP5, SP6, SPATA20, SPINK1, SPMIP4, SPOCD1, SPOCK3, SPRY1, SPTB, SPX, SRD5A2, SRGN, SRRM3, SSC4D, SSMEM1, ST18, ST3GAL5, ST8SIA4, ST8SIA5, STAP2, STAT1, STAT5A, STING1, STK32A, STK33, STK38L, STMN1, STON1, STON2, STS, STUM, SULT1A1, SULT1C2, SUN3, SYCE1L, SYN2, SYNDIG1, SYNJ1, SYNPO2, SYP, SYT1, SYT13, TACC3, TAF6L, TAGLN3, TAMALIN, TBC1D2, TBX3, TCAF2, TCAP, TCEA3, TCERG1L, TCF24, TCN2, TEAD3, TEC, TEK, TES, TET2, TGFB1I1, TGFBI, TGIF1, THBD, THRB, THSD1, THSD4, THSD7A, TIGD7, TIGIT, TIMP4, TLE6, TLR2, TLR3, TLR4, TLX2, TM4SF1, TMCC2, TMEM119, TMEM132A, TMEM132B, TMEM138, TMEM151B, TMEM158, TMEM169, TMEM185B, TMEM198, TMEM200A, TMEM200C, TMEM255A, TMEM273, TMEM71, TMEM80, TMEM86A, TMEM97, TMOD2, TMPRSS9, TNC, TNFAIP2, TNFRSF11A, TNFRSF14, TNFRSF8, TNFSF12, TNRC6C, TNS1, TNS3, TOR4A, TOX, TP53I3, TP63, TPD52L1, TPH1, TPK1, TPX2, TRANK1, TRIB3, TRIM47, TRIM54, TRIM59, TRIM7, TRO, TROAP, TRPC3, TRPC4, TRPC6, TRPM3, TSGA10, TSPAN15, TSPAN33, TSPAN7, TSPOAP1, TTC34, TTK, TUSC3, TWIST2, TXNL1, UBE2C, UBE2K, UGT1A8, UGT8, UHMK1, ULK2, UNC13A, UNC5C, USP43, UTS2B, VAMP1, VASN, VDR, VEGFA, VEGFC, VEPH1, VGF, VGLL2, VILL, VNN1, VNN2, VSIG2, VSNL1, VWCE, VWF, WDR18, WHRN, WNT10B, WT1, WWC1, WWC2, WWOX, XAF1, XIRP1, XKR3, YDJC, ZBBX, ZBTB7C, ZCWPW2, ZFP92, ZKSCAN7, ZMAT1, ZNF10, ZNF134, ZNF14, ZNF181, ZNF211, ZNF223, ZNF260, ZNF268, ZNF273, ZNF283, ZNF287, ZNF30, ZNF300, ZNF302, ZNF350, ZNF354B, ZNF37A, ZNF416, ZNF426, ZNF430, ZNF431, ZNF443, ZNF469, ZNF474, ZNF483, ZNF518B, ZNF525, ZNF530, ZNF559, ZNF559-ZNF177, ZNF572, ZNF608, ZNF618, ZNF658, ZNF671, ZNF704, ZNF71, ZNF714, ZNF717, ZNF721, ZNF74, ZNF75A, ZNF772, ZNF773, ZNF799, ZNF8, ZNF841, ZNF845, ZNF883, ZNF891, ZP1, ZSCAN10, ZSWIM5
